Source: Rummagene, which extracts columns of genes from supplementary tables. Genes are given as human symbols even where the study used another organism, and not in the table's order.

Genes (2154): A1BG, AAMDC, AARSD1, ABHD14B, ABL1, ABO, ABRAXAS2, ACAA1, ACADM, ACADSB, ACAN, ACE, ACE2, ACHE, ACOT13, ACOX1, ACP1, ACP5, ACP6, ACRV1, ACTN2, ACTN4, ACVRL1, ACY1, ACY3, ACYP1, ADA, ADA2, ADAM12, ADAM15, ADAM22, ADAM23, ADAM8, ADAM9, ADAMTS1, ADAMTS13, ADAMTS15, ADAMTS4, ADAMTSL2, ADCYAP1R1, ADGRB3, ADGRD1, ADGRE2, ADGRE5, ADGRF5, ADGRG1, ADGRG2, ADH1B, ADH4, ADIPOQ, ADM, AFM, AFP, AGER, AGR2, AGR3, AGRN, AGRP, AGT, AGXT, AHCY, AHSA1, AHSG, AHSP, AIDA, AIF1, AIF1L, AIFM1, AK1, AK2, AKR1B1, AKR1B10, AKR1C4, AKT1S1, AKT2, AKT3, ALCAM, ALDH1A1, ALDH2, ALDH3A1, ALDH5A1, ALPI, ALPP, AMBP, AMIGO1, AMIGO2, AMN, AMOT, AMY2A, AMY2B, ANG, ANGPT1, ANGPT2, ANGPTL1, ANGPTL3, ANGPTL4, ANGPTL7, ANK2, ANKMY2, ANKRA2, ANKRD54, ANPEP, ANXA1, ANXA10, ANXA11, ANXA2, ANXA3, ANXA4, ANXA5, AOC1, AOC3, AP1G2, AP2B1, APBB1IP, APCS, APEX1, APLP1, APOA1, APOA2, APOA4, APOB, APOC1, APOD, APOE, APOF, APOH, APOL1, APOM, APP, APRT, ARAF, ARB2A, AREG, ARF6, ARFIP1, ARG1, ARG2, ARHGAP1, ARHGAP25, ARHGAP30, ARHGAP45, ARHGAP5, ARHGEF1, ARHGEF10, ARID3A, ARL2BP, ARNT, ARSA, ARSB, ART3, ART5, ARTN, ASAH1, ASAH2, ASGR1, ASGR2, ASPN, ASPSCR1, ASRGL1, ATG4A, ATOX1, ATP1B1, ATP1B2, ATP1B3, ATP1B4, ATP5IF1, ATP5PO, ATP6V1F, ATXN10, ATXN3, AZU1, B2M, B3GAT3, B4GALT1, BACC1, BACH1, BAG3, BAG4, BAG6, BAIAP2, BAMBI, BATF, BCAM, BCAN, BCAT2, BCHE, BCL2, BCL2L1, BCL7A, BDNF, BECN1, BGLAP, BGN, BHMT2, BID, BIN2, BIRC2, BLMH, BLNK, BLOC1S2, BLOC1S3, BLVRB, BMP10, BMP4, BMP6, BMPER, BNIP3L, BOC, BOLA1, BPIFA2, BPIFB1, BRD1, BRD2, BRDT, BRK1, BRSK2, BSG, BST1, BST2, BTC, BTD, BTLA, BTN1A1, BTN2A1, BTN3A2, C1GALT1C1, C1QA, C1QBP, C1QL2, C1QTNF1, C1QTNF5, C1QTNF9, C1R, C1RL, C1S, C1orf116, C1orf56, C2, C2CD2L, C3, C4BPB, C5, C6orf58, C7, C8B, C9, CA1, CA11, CA12, CA13, CA2, CA3, CA4, CA5A, CA6, CA7, CA8, CA9, CABP2, CACNB3, CACYBP, CALB1, CALB2, CALCB, CALCOCO2, CALY, CAMKK1, CAMLG, CANT1, CAPG, CAPN3, CAPS, CARHSP1, CASP10, CASP2, CASP3, CASP4, CASP7, CASP8, CASQ2, CAT, CBLIF, CBLN1, CBLN4, CBS, CBX2, CCDC134, CCDC50, CCDC80, CCL11, CCL13, CCL14, CCL15, CCL16, CCL17, CCL18, CCL19, CCL2, CCL20, CCL21, CCL22, CCL23, CCL24, CCL25, CCL26, CCL27, CCL28, CCL3, CCL5, CCL7, CCL8, CCN1, CCN2, CCN3, CCN4, CCN5, CCNE1, CCS, CCT5, CD109, CD14, CD160, CD163, CD164L2, CD177, CD2, CD200, CD200R1, CD207, CD209, CD22, CD226, CD244, CD248, CD27, CD274, CD28, CD2AP, CD300A, CD300C, CD300E, CD300LF, CD300LG, CD33, CD34, CD36, CD38, CD3E, CD3G, CD4, CD40LG, CD46, CD48, CD5, CD55, CD58, CD59, CD5L, CD6, CD63, CD69, CD7, CD70, CD72, CD74, CD79B, CD80, CD82, CD83, CD84, CD86, CD8A, CD93, CD99L2, CDA, CDC25A, CDC37, CDC42BPB, CDCP1, CDH1, CDH15, CDH17, CDH2, CDH23, CDH3, CDH4, CDH5, CDH6, CDHR1, CDHR5, CDK1, CDK5RAP3, CDKN1A, CDKN2D, CDNF, CDON, CDSN, CEACAM16, CEACAM19, CEACAM20, CEACAM21, CEACAM3, CEACAM8, CEBPA, CEBPB, CELA2A, CEMIP2, CEP112, CEP20, CEP43, CERT1, CES1, CES3, CETN2, CETN3, CFB, CFC1, CFD, CFH, CFHR2, CFHR4, CFHR5, CFI, CFP, CGA, CGREF1, CHAC2, CHAD, CHCHD10, CHEK2, CHGA, CHGB, CHI3L1, CHIT1, CHL1, CHMP1A, CHMP6, CHP1, CHRDL1, CHRDL2, CILP, CINP, CIRBP, CKAP4, CKB, CLC, CLEC10A, CLEC11A, CLEC12A, CLEC1A, CLEC1B, CLEC2L, CLEC3B, CLEC4A, CLEC4C, CLEC4D, CLEC4G, CLEC4M, CLEC6A, CLEC7A, CLGN, CLIC5, CLINT1, CLMP, CLPP, CLPS, CLSTN1, CLSTN2, CLSTN3, CLTA, CLU, CLUL1, CMIP, CNDP1, CNP, CNPY4, CNTF, CNTN1, CNTN2, CNTN3, CNTN4, CNTN5, CNTNAP2, COCH, COL15A1, COL18A1, COL1A1, COL28A1, COL2A1, COL3A1, COL5A1, COL6A3, COL9A1, COLEC12, COMMD1, COMMD9, COMP, COMT, COPB2, COPE, COQ7, COX5B, CPA1, CPA2, CPA4, CPB1, CPB2, CPE, CPLX2, CPM, CPOX, CPPED1, CPQ, CPTP, CPVL, CPXM1, CR1, CR2, CRACR2A, CRADD, CREBZF, CREG1, CRELD1, CRH, CRHBP, CRIM1, CRIP2, CRIPTO, CRISP2, CRISP3, CRKL, CRLF1, CRNN, CRTAC1, CRTAM, CRYBB1, CRYBB2, CRYGD, CRYZL1, CSDE1, CSF1, CSF1R, CSF2, CSF2RA, CSF2RB, CSF3, CSF3R, CSH1, CSNK1D, CSNK2A1, CSPG4, CSRP3, CST1, CST3, CST5, CST6, CST7, CSTB, CTF1, CTHRC1, CTLA4, CTNNA1, CTRB1, CTRC, CTRL, CTSB, CTSC, CTSD, CTSE, CTSF, CTSH, CTSO, CTSS, CTSV, CTSZ, CUZD1, CX3CL1, CXADR, CXCL1, CXCL10, CXCL11, CXCL12, CXCL13, CXCL14, CXCL16, CXCL17, CXCL3, CXCL5, CXCL6, CXCL8, CXCL9, CYB5A, CYB5R2, CYTH3, CYTL1, DAB2, DAG1, DAPK2, DAPP1, DARS1, DBI, DBNL, DCC, DCN, DCTD, DCTN2, DCTN6, DCTPP1, DCUN1D1, DCUN1D2, DCXR, DDAH1, DDC, DDHD2, DDI2, DDR1, DDT, DDX1, DDX25, DECR1, DEFB116, DEFB118, DENR, DFFA, DGCR6, DHODH, DHPS, DIABLO, DIPK1C, DKK1, DKK3, DKK4, DKKL1, DLG4, DLK1, DLL1, DLL4, DNAJA2, DNAJA4, DNAJB1, DNAJB14, DNAJB2, DNAJB6, DNAJB8, DNER, DNM1, DNPEP, DNPH1, DOC2B, DOCK9, DOK1, DOK2, DPEP1, DPEP2, DPP10, DPP4, DPP6, DPP7, DPT, DPY30, DRAXIN, DSC2, DSCAM, DSG2, DSG3, DSG4, DTD1, DTYMK, DUSP29, DUSP3, DUT, DYNLT1, DYNLT3, EBAG9, ECE1, ECHS1, ECI2, ECM1, EDA2R, EDAR, EDDM3B, EDEM2, EDF1, EDIL3, EDN1, EEF1D, EFCAB14, EFEMP1, EFHD1, EFNA1, EFNA4, EFNB2, EGF, EGFLAM, EGFR, EGLN1, EHBP1, EHD3, EIF1AX, EIF2S2, EIF4B, EIF4E, EIF4EBP1, EIF4G1, EIF4G3, EIF5, EIF5A, ELAC1, ENAH, ENDOU, ENG, ENO1, ENO2, ENO3, ENOX2, ENPEP, ENPP2, ENPP5, ENPP6, ENPP7, ENSA, ENTPD2, ENTPD5, ENTPD6, EPHA1, EPHA10, EPHA2, EPHA4, EPHB4, EPHB6, EPHX2, EPN1, EPO, EPS8L2, ERBB2, ERBB3, ERBB4, ERCC1, EREG, ERMAP, ERN1, ERP29, ERP44, ESAM, ESM1, EVPL, EZR, F10, F11, F11R, F13B, F2, F3, F7, F9, FABP1, FABP2, FABP3, FABP4, FABP5, FABP6, FABP9, FADD, FAM171A2, FAM171B, FAM20A, FAM3B, FAM3C, FAM3D, FAP, FAS, FASLG, FBP1, FCAMR, FCAR, FCER1A, FCER2, FCGR2A, FCGR2B, FCGR3B, FCN1, FCN2, FCRL1, FCRL2, FCRL3, FCRL5, FCRL6, FCRLB, FDX2, FEN1, FETUB, FGA, FGF12, FGF16, FGF19, FGF2, FGF20, FGF23, FGF3, FGF5, FGF6, FGF7, FGF9, FGFBP1, FGFBP3, FGFR2, FGFR4, FGL1, FGR, FH, FHIP2A, FHIT, FIS1, FKBP14, FKBP1B, FKBP4, FKBP5, FKBP7, FLI1, FLRT2, FLT1, FLT3, FLT3LG, FLT4, FMR1, FN1, FNTA, FOLH1, FOLR1, FOLR2, FOLR3, FOXO1, FOXO3, FRZB, FSHB, FST, FSTL1, FSTL3, FTCD, FUCA1, FURIN, FUT8, FXN, FZD10, FZD8, GABARAP, GABARAPL1, GAD1, GADD45GIP1, GAGE2A, GAL, GALNT10, GALNT2, GALNT3, GAPDH, GAS2, GAS6, GBA1, GBP1, GBP2, GBP6, GC, GCG, GCHFR, GCLM, GCNT1, GDF15, GDF2, GDNF, GET3, GFAP, GFER, GFRA1, GFRA2, GFRA3, GFRAL, GGA1, GGCT, GGH, GGT5, GH1, GH2, GHR, GHRL, GID8, GIMAP7, GIP, GIPC2, GJA8, GKN1, GLA, GLB1, GLIPR1, GLO1, GLP1R, GLRX, GLRX5, GLT8D2, GM2A, GMFG, GMPR, GMPR2, GNAS, GNE, GNLY, GNPDA1, GOLM2, GOT1, GP1BA, GP1BB, GP5, GP6, GPC1, GPC5, GPD1, GPHA2, GPI, GPNMB, GPR101, GPR37, GRAP2, GRHPR, GRIK2, GRK5, GRN, GRP, GRPEL1, GSN, GSR, GSTA1, GSTA3, GSTM4, GSTP1, GSTT2B, GUK1, GUSB, GZMA, GZMB, GZMH, HADH, HAGH, HAO1, HARS1, HAVCR1, HAVCR2, HBEGF, HBQ1, HBZ, HCLS1, HDAC8, HDGF, HDGFL2, HEBP1, HEPACAM2, HEPH, HEXIM1, HGF, HGFAC, HGS, HHEX, HIF1A, HIP1R, HJV, HK2, HMBS, HMGCL, HMGCS1, HMOX1, HMOX2, HNF1A, HNMT, HNRNPK, HPCAL1, HPGDS, HPSE, HRAS, HRC, HRG, HS3ST3B1, HS6ST1, HS6ST2, HSD11B1, HSD17B14, HSDL2, HSP90B1, HSPA1A, HSPA2, HSPB1, HSPB6, HSPG2, HTRA2, HYAL1, HYOU1, ICA1, ICAM1, ICAM2, ICAM3, ICAM4, ICAM5, ICOSLG, IDI2, IDO1, IDS, IDUA, IFIT3, IFNAR1, IFNG, IFNGR1, IFNGR2, IFNL1, IFNL2, IFNLR1, IFNW1, IFT20, IGBP1, IGDCC3, IGDCC4, IGF1R, IGF2R, IGFBP1, IGFBP2, IGFBP3, IGFBP4, IGFBP6, IGFBP7, IGFBPL1, IGLON5, IGSF3, IGSF8, IKBKG, IL10, IL10RA, IL10RB, IL11, IL12B, IL12RB1, IL12RB2, IL13, IL13RA1, IL15, IL15RA, IL16, IL17A, IL17C, IL17D, IL17F, IL17RA, IL17RB, IL18, IL18BP, IL18R1, IL18RAP, IL19, IL1A, IL1B, IL1R1, IL1R2, IL1RAP, IL1RN, IL2, IL20, IL20RA, IL20RB, IL21R, IL22, IL22RA1, IL24, IL25, IL2RA, IL2RB, IL2RG, IL3, IL31, IL31RA, IL32, IL33R, IL34, IL36A, IL36G, IL36R, IL3RA, IL4, IL4R, IL5, IL5RA, IL6, IL6R, IL6ST, IL7, IL7R, IL9, ILKAP, IMPA1, IMPACT, ING1, INHBB, INHBC, INPP5D, INSL3, INSL4, INSL5, INSR, IRAG2, IRAK4, ISLR2, ISM1, IST1, ITGA11, ITGA2, ITGA5, ITGA6, ITGAL, ITGAM, ITGAV, ITGB1, ITGB1BP2, ITGB2, ITGB5, ITGB6, ITGB7, ITIH1, ITIH3, ITIH4, ITIH5, ITM2A, ITPA, IVD, IZUMO1, JAM2, JAM3, JCHAIN, JPT2, JUN, KAZALD1, KCNIP4, KCTD5, KDR, KEL, KHK, KIAA1549L, KIAA2013, KIF1C, KIF22, KIFBP, KIR2DL2, KIR2DL3, KIR2DS4, KIR3DL1, KIR3DL2, KIRREL1, KIRREL2, KIT, KITLG, KLB, KLF4, KLHL41, KLK10, KLK11, KLK12, KLK13, KLK14, KLK15, KLK3, KLK4, KLK6, KLK7, KLK8, KLKB1, KLRB1, KLRC1, KLRF1, KLRK1, KRT14, KRT17, KRT18, KRT19, KRT5, KYAT1, KYNU, L1CAM, L3HYPDH, LACRT, LACTB2, LAG3, LAIR1, LAIR2, LAMA4, LAMB1, LAMP1, LAP3, LAT, LAT2, LAYN, LBP, LCAT, LCN2, LCP1, LDLR, LDLRAP1, LECT2, LEFTY2, LEP, LEPR, LGALS1, LGALS3, LGALS3BP, LGALS4, LGALS8, LGALS9, LGMN, LHB, LIF, LIFR, LILRA2, LILRA3, LILRA4, LILRA5, LILRA6, LILRB1, LILRB2, LILRB4, LILRB5, LMNB1, LMNB2, LMOD1, LONP1, LPCAT2, LPL, LPO, LRCH4, LRFN2, LRIG1, LRIG3, LRP1, LRP11, LRP2, LRP2BP, LRPAP1, LRRC25, LRRC37A2, LRRC59, LRRN1, LRTM1, LRTM2, LSM1, LSP1, LTA, LTA4H, LTB, LTBR, LTO1, LXN, LY6D, LY75, LY9, LY96, LYN, LYPD1, LYPD3, LYPD8, LYSMD3, LYVE1, LYZL2, LZTFL1, MAD1L1, MAEA, MAG, MAGEA3, MAGED1, MAMDC2, MAN1A2, MAN2B2, MANF, MANSC1, MANSC4, MAP1LC3A, MAP1LC3B2, MAP2K1, MAP2K6, MAP4K5, MAPK13, MAPK9, MAPKAPK2, MAPRE3, MAPT, MARCO, MARS1, MASP1, MATN2, MATN3, MAX, MB, MBL2, MCAM, MCEE, MCEMP1, MCTS1, MDGA1, MDH1, MDK, MEGF10, MEP1A, MEPE, MERTK, MESD, MET, METAP1, METAP1D, METAP2, MFAP3, MFAP3L, MFAP4, MFAP5, MFGE8, MGMT, MIA, MICALL2, MIF, MILR1, MITD1, MLN, MME, MMP1, MMP10, MMP12, MMP13, MMP3, MMP7, MMP8, MMP9, MNAT1, MNDA, MOG, MORF4L1, MORF4L2, MPI, MPIG6B, MPO, MRC1, MRI1, MRPL28, MRPL52, MRPL58, MSLN, MSMB, MSR1, MSRA, MST1, MSTN, MTHFD2, MTHFSD, MTIF3, MTSS2, MUC16, MVK, MXRA8, MYBPC1, MYBPC2, MYDGF, MYL11, MYL3, MYL4, MYL6B, MYO6, MYOC, MYOM2, MYOM3, MZB1, NAA10, NAA80, NAAA, NADK, NAGK, NAGPA, NAMPT, NAP1L4, NARS1, NBL1, NCAM1, NCAM2, NCAN, NCF2, NCK2, NCR1, NCR3LG1, NDRG1, NDST1, NDUFA5, NECAP2, NECTIN1, NECTIN2, NECTIN4, NEDD9, NEFL, NEK7, NELL1, NELL2, NENF, NEO1, NFASC, NFATC1, NFKB1, NFKBIE, NFU1, NFYA, NGF, NGFR, NGRN, NHERF1, NHLRC3, NID1, NID2, NIT2, NLGN1, NLGN2, NME1, NMI, NMNAT1, NMRK2, NMT1, NOS3, NOTCH1, NOTCH2, NOTCH3, NPDC1, NPL, NPM1, NPPB, NPPC, NPTN, NPTX1, NPTX2, NPTXR, NPY, NRCAM, NRGN, NRP1, NRP2, NRXN3, NSFL1C, NT5C, NT5C1A, NT5C3A, NT5E, NTF3, NTF4, NTRK2, NTRK3, NUB1, NUBP1, NUCB2, NUDC, NUDT10, NUDT15, NUDT16, NUDT2, NUDT5, NUMB, NXPH1, NXPH3, OBP2B, OCLN, OGFR, OGN, OGT, OLFM4, OLR1, OMD, OMG, OMP, OPHN1, OPTC, OSCAR, OSM, OSMR, OSTN, OTUD7B, OXCT1, OXT, P4HB, PADI2, PADI4, PAEP, PAFAH1B3, PAFAH2, PAGR1, PAK4, PALM, PAM, PAPPA, PARK7, PARP1, PBK, PCBD1, PCBP2, PCDH1, PCDH12, PCDH17, PCDH9, PCNA, PCOLCE, PCSK7, PCSK9, PDAP1, PDCD1, PDCD1LG2, PDCD5, PDCD6, PDCL2, PDE4D, PDE5A, PDGFA, PDGFB, PDGFC, PDGFRA, PDGFRB, PDIA3, PDIA4, PDIA5, PDLIM5, PDP1, PDRG1, PDZK1, PEAR1, PEBP1, PECAM1, PECR, PENK, PF4, PFDN2, PFDN4, PGA4, PGD, PGF, PGLYRP1, PGLYRP2, PGLYRP4, PGM2, PGR, PHOSPHO1, PI3, PIGR, PIK3AP1, PIK3IP1, PILRA, PKD2, PKLR, PLA2G10, PLA2G1B, PLA2G2A, PLA2G4A, PLA2G7, PLAT, PLAU, PLAUR, PLCB1, PLG, PLIN3, PLPBP, PLSCR3, PLTP, PLXDC1, PLXDC2, PLXNA4, PLXNB2, PLXNB3, PMM2, PMVK, PNLIP, PNLIPRP1, PNLIPRP2, PNMA2, PNPT1, PODXL2, POLR2F, POMC, PON1, PON2, POSTN, PPBP, PPCDC, PPIB, PPIE, PPIF, PPM1A, PPM1B, PPM1F, PPME1, PPP1CC, PPP1R14A, PPP1R2, PPP1R9B, PPP2R5A, PPP3R1, PPT1, PPY, PQBP1, PRAME, PRC1, PRCP, PRDX1, PRDX3, PRDX5, PRDX6, PRG2, PRG3, PRKAB1, PRKAR1A, PRKAR2A, PRKCQ, PRKG1, PRKRA, PRL, PRND, PROC, PROCR, PROK1, PROS1, PRSS2, PRSS22, PRSS27, PRSS8, PRTFDC1, PRTG, PRTN3, PSAP, PSAPL1, PSG1, PSIP1, PSMA1, PSMC3, PSMD5, PSMD9, PSME1, PSME2, PSMG3, PSMG4, PSPN, PTEN, PTGDS, PTGES2, PTGR1, PTH, PTH1R, PTK7, PTN, PTP4A3, PTPN1, PTPN6, PTPN9, PTPRH, PTPRR, PTPRS, PTRHD1, PTS, PTTG1, PTX3, PVR, PXDNL, PYDC1, PYY, PZP, QDPR, QPCT, QSOX1, RAB11FIP3, RAB27B, RAB2B, RAB33A, RAB37, RAB39B, RAB6A, RAB6B, RABEP1, RABEPK, RABGAP1L, RAC3, RAD23B, RAD51, RALB, RANBP1, RANGAP1, RARRES1, RARRES2, RASA1, RASSF2, RBKS, RBM17, RBM19, RBP1, RBP2, RBP5, RBP7, RBPMS2, REG1A, REG1B, REG3A, REG3G, REG4, RELB, RELT, REN, RET, RETN, REXO2, RFC4, RGMA, RGMB, RGS10, RGS8, RHOC, RIDA, RIGI, RILP, RILPL2, RLN2, RNASE1, RNASE10, RNASE3, RNASE4, RNASE6, RNASET2, RNF149, RNF31, RNF41, RNF43, ROBO1, ROBO2, ROBO4, ROR1, RP2, RPA2, RPE, RPS10, RRAS, RRM2, RRM2B, RSPO1, RSPO3, RTN4IP1, RTN4R, RUVBL1, RWDD1, S100A11, S100A12, S100A13, S100A14, S100A16, S100A3, S100A4, S100P, SAA4, SAG, SAP18, SAT1, SAT2, SATB1, SAXO6, SBSN, SCARA5, SCARB1, SCARB2, SCARF1, SCARF2, SCG3, SCGB3A1, SCGN, SCIN, SCLY, SCN2B, SCN3B, SCN4B, SCP2, SCPEP1, SCT, SDHB, SELE, SELL, SELP, SELPLG, SEMA3G, SEMA4C, SEMA4D, SEMA6C, SEMA7A, SEPTIN3, SERPINA1, SERPINA11, SERPINA12, SERPINA3, SERPINA4, SERPINA5, SERPINA6, SERPINA7, SERPINA9, SERPINB1, SERPINB5, SERPINB8, SERPINB9, SERPINC1, SERPIND1, SERPINE1, SERPINE2, SERPINF1, SERPINF2, SERPING1, SERPINH1, SERPINI2, SETMAR, SEZ6L, SEZ6L2, SF3B4, SFRP1, SFRP4, SFTPD, SGSH, SH2B3, SH2D1A, SH3BGRL2, SH3GL3, SH3GLB2, SHBG, SHC1, SHD, SHH, SHMT1, SIAE, SIGLEC1, SIGLEC15, SIGLEC5, SIGLEC6, SIGLEC7, SIGLEC8, SIGLEC9, SIL1, SIRPA, SIRPB1, SIRT1, SIRT2, SIRT5, SIT1, SLAMF1, SLAMF6, SLAMF7, SLAMF8, SLIT2, SLITRK1, SLITRK2, SLITRK6, SLMAP, SMAD1, SMAD2, SMAD3, SMAD5, SMC3, SMNDC1, SMOC1, SMOC2, SMPD1, SMPDL3A, SMS, SMTN, SNAP23, SNAP25, SNAP29, SNAPIN, SNCA, SNCG, SNRPB2, SNU13, SNX15, SNX5, SOD1, SOD2, SOD3, SORCS2, SORD, SORT1, SOST, SOX2, SOX9, SPARC, SPARCL1, SPART, SPINK1, SPINK2, SPINK4, SPINK5, SPINK6, SPINK8, SPINT1, SPINT2, SPINT3, SPOCK1, SPON1, SPON2, SPP1, SPTLC1, SRC, SRP14, SRPK2, SSB, SSBP1, SSNA1, ST13, ST3GAL1, ST6GAL1, ST8SIA1, STAB2, STAMBP, STAT5B, STAU1, STC1, STC2, STIP1, STK24, STK4, STOML2, STX1B, STX3, STX4, STX6, STX7, STX8, SUGT1, SULT1A1, SULT2A1, SUMF1, SUMF2, SUOX, SUSD1, SV2A, SWAP70, SYAP1, SYT1, SYTL4, TACC3, TACSTD2, TADA3, TAFA5, TAGLN3, TALDO1, TANK, TARBP2, TARS1, TAX1BP1, TBC1D5, TBCA, TBCB, TBCC, TCL1A, TCL1B, TCN1, TCN2, TCP11, TDO2, TDP1, TEF, TEK, TERF1, TF, TFF1, TFF2, TFF3, TFPI, TFPI2, TFRC, TG, TGFB1, TGFB2, TGFBI, TGFBR1, TGFBR2, TGFBR3, TGM2, THBS2, THBS4, THOP1, THPO, THSD1, THTPA, THY1, TIA1, TIE1, TIGAR, TIGIT, TIMD4, TIMM10, TIMM8A, TIMP1, TIMP2, TIMP3, TIMP4, TINAGL1, TK1, TLR1, TLR2, TLR3, TLR4, TMCO5A, TMED10, TMED4, TMEM106A, TMEM132A, TMEM25, TMOD4, TMPRSS11B, TMPRSS11D, TMPRSS15, TMPRSS5, TNC, TNF, TNFAIP8, TNFRSF10A, TNFRSF10B, TNFRSF11A, TNFRSF11B, TNFRSF12A, TNFRSF13B, TNFRSF13C, TNFRSF14, TNFRSF17, TNFRSF19, TNFRSF1A, TNFRSF1B, TNFRSF21, TNFRSF4, TNFRSF6B, TNFRSF8, TNFRSF9, TNFSF10, TNFSF11, TNFSF12, TNFSF13B, TNFSF14, TNFSF8, TNIP1, TNNI3, TNR, TNXB, TOMM20, TOP1, TOR1AIP1, TP53, TP53I3, TPD52L2, TPK1, TPM3, TPMT, TPP1, TPPP2, TPPP3, TPRKB, TPSAB1, TPSG1, TPT1, TRDMT1, TREM2, TREML1, TREML2, TRIAP1, TRIM21, TRIM40, TRIM5, TSHB, TSLP, TST, TTN, TWF2, TXLNA, TXN, TXNDC15, TXNDC5, TXNDC9, TXNL1, TXNRD1, TYMP, TYRO3, TYRP1, UBAC1, UBE2B, UBE2L6, UBE2Z, UBQLN3, UFD1, UGDH, ULBP2, UMOD, UNC5D, UNG, UPB1, UPK3BL1, UROD, UROS, USO1, USP25, USP28, USP8, UXS1, VAMP8, VASN, VASP, VAT1, VAV3, VCAM1, VCAN, VEGFA, VEGFB, VEGFC, VEGFD, VIM, VIT, VNN2, VPS28, VPS4B, VPS53, VSIG10, VSIG10L, VSIG2, VSIG4, VSIR, VSNL1, VSTM1, VSTM2L, VTA1, VTI1A, VWA1, VWC2, VWC2L, VWF, WARS1, WAS, WASL, WFDC1, WFDC2, WFIKKN1, WFIKKN2, WIF1, WWP2, XCL1, XG, XRCC4, YAP1, YARS1, YES1, YJU2, YWHAQ, YY1, ZBP1, ZBTB16, ZHX2, ZNF174, ZNF75D, ZP4
Column: 41467_2025_56935_MOESM4_ESM.xlsx-Supplementary_Data_1-olink_id; 41467_2025_56935_MOESM6_ESM.xlsx-overlap_coloc_pav-olink_id; 41467_2025_56935_MOESM8_ESM.xlsx-Supplementary_Data_5-olink_id; 41467_2025_56935_MOESM9_ESM.xlsx-Supplementary_Data_6-olink_id

Genes (736): A1BG, ABO, ACE, ACHE, ACOT13, ACP5, ACP6, ACY1, ADA2, ADAM23, ADAMTS13, ADAMTSL2, ADGRD1, ADGRE5, ADGRG1, ADH4, ADIPOQ, AFM, AGER, AGR3, AGRP, AGT, AGXT, AHSG, ALCAM, ALDH3A1, ALPP, AMBP, AMIGO2, AMY2A, ANG, ANGPT1, ANGPT2, ANGPTL1, ANGPTL3, ANXA2, AOC3, APBB1IP, APCS, APEX1, APLP1, APOA4, APOD, APOE, APOF, APOL1, APOM, ARSA, ART3, ASAH1, ASAH2, ASGR1, ASPN, B2M, B4GALT1, BAG6, BCAM, BCHE, BGN, BLVRB, BMP4, BMPER, BOC, BPIFA2, BPIFB1, BST1, BTD, BTN3A2, C1QTNF5, C1R, C1RL, C1orf56, C2, C3, C7, C9, CA1, CA13, CA2, CA3, CA6, CACYBP, CALCB, CAPG, CAPS, CASP3, CAT, CBLIF, CBLN4, CCDC80, CCL11, CCL13, CCL14, CCL15, CCL16, CCL17, CCL18, CCL19, CCL21, CCL22, CCL23, CCL28, CCL5, CCL8, CCN5, CD109, CD14, CD163, CD177, CD209, CD248, CD28, CD300A, CD300LG, CD33, CD46, CD48, CD55, CD5L, CD7, CD72, CD84, CD86, CD8A, CD93, CDCP1, CDH17, CDH5, CDNF, CDON, CEACAM16, CEACAM8, CELA2A, CES1, CFB, CFH, CFHR2, CFHR4, CFHR5, CFI, CFP, CGA, CHAD, CHGA, CHGB, CHI3L1, CHIT1, CHL1, CHRDL1, CHRDL2, CLEC11A, CLEC3B, CLEC4C, CLEC4G, CLMP, CLPS, CLSTN2, CLUL1, CNDP1, CNP, CNTN1, CNTN2, CNTN3, CNTN4, CNTN5, CNTNAP2, COL15A1, COL18A1, COL2A1, COL3A1, COL6A3, COL9A1, COMP, CPA4, CPB1, CPB2, CPE, CPM, CPOX, CPQ, CPXM1, CR1, CR2, CREG1, CRHBP, CRIPTO, CRISP2, CRKL, CRNN, CRTAC1, CRTAM, CSF1R, CSF2RA, CSF2RB, CST1, CST3, CST5, CST6, CST7, CSTB, CTHRC1, CTRB1, CTSB, CTSC, CTSD, CTSE, CTSF, CTSH, CTSO, CTSS, CTSV, CTSZ, CXCL1, CXCL10, CXCL11, CXCL12, CXCL13, CXCL16, CXCL3, CXCL6, CXCL8, CXCL9, CYB5R2, DBI, DCTPP1, DCXR, DDR1, DECR1, DKK1, DKK3, DKK4, DLK1, DNER, DPEP1, DPP6, DPT, DPY30, DSCAM, DSG2, DTYMK, ECHS1, ECM1, EDAR, EDDM3B, EDIL3, EFEMP1, EFNA1, EGFLAM, EGFR, EIF4B, ENO2, ENO3, ENPP2, ENPP5, ENPP7, ENTPD5, EPHA1, EPHA4, EPHB6, EPO, EPS8L2, ERBB3, ERMAP, ERN1, ESAM, ESM1, F10, F11, F13B, F7, F9, FABP1, FABP4, FAM20A, FAM3B, FAM3D, FAP, FAS, FASLG, FCER2, FCN1, FCN2, FCRL1, FCRL3, FCRLB, FETUB, FGA, FGF19, FGF23, FGFBP1, FGFBP3, FGL1, FIS1, FLRT2, FLT4, FN1, FOLR2, FRZB, FSTL1, FSTL3, FUCA1, FUT8, GAL, GAPDH, GAS6, GBP1, GC, GCG, GCHFR, GDF15, GDF2, GFRA2, GFRAL, GGH, GGT5, GH1, GHR, GHRL, GIP, GIPC2, GLO1, GM2A, GMPR2, GNLY, GOLM2, GP1BA, GP5, GP6, GPC1, GPC5, GPD1, GPI, GPNMB, GPR37, GRN, GRPEL1, GSN, GSR, GSTA1, GUSB, GZMA, GZMB, HAVCR1, HAVCR2, HBEGF, HBZ, HCLS1, HGF, HGFAC, HMBS, HMOX1, HPGDS, HRG, HS6ST1, HSD11B1, HSDL2, HSPB1, HSPB6, HTRA2, HYAL1, ICAM4, ICAM5, IDS, IDUA, IFNAR1, IFNL1, IFNLR1, IGDCC4, IGF1R, IGF2R, IGFBP1, IGFBP2, IGFBP3, IGFBP6, IGFBP7, IGSF3, IL12B, IL13RA1, IL15RA, IL16, IL17RA, IL17RB, IL18BP, IL18R1, IL1R1, IL1R2, IL1RAP, IL1RN, IL22, IL33R, IL36R, IL3RA, IL5RA, IL6R, IL6ST, INHBB, INHBC, INSL5, ISLR2, ITGA11, ITGAV, ITIH3, ITIH4, ITPA, KDR, KIR2DL3, KIRREL2, KIT, KITLG, KLB, KLK10, KLK11, KLK13, KLK14, KLK3, KLK7, KLK8, KLKB1, KRT5, L1CAM, LAG3, LBP, LCN2, LCP1, LDLR, LECT2, LEFTY2, LEP, LEPR, LGALS3, LGALS3BP, LGMN, LILRA2, LILRA3, LILRA5, LILRA6, LILRB1, LILRB2, LILRB5, LMNB2, LPO, LRIG1, LRP11, LRPAP1, LSP1, LTA, LTA4H, LY75, LY9, LYPD3, LYVE1, MAN1A2, MAN2B2, MANF, MANSC1, MANSC4, MAP1LC3A, MASP1, MATN2, MATN3, MBL2, MCAM, MDGA1, MDH1, MEP1A, MET, METAP2, MFAP4, MFGE8, MGMT, MIA, MLN, MMP1, MMP10, MMP12, MMP7, MMP9, MNDA, MOG, MPI, MPIG6B, MPO, MRC1, MSMB, MSR1, MST1, MSTN, MXRA8, MYBPC1, MYL3, MYOC, MZB1, NAAA, NAGK, NAGPA, NCAM1, NCAM2, NCAN, NCR1, NELL1, NFASC, NID1, NOTCH2, NOTCH3, NPPB, NPTX1, NPTXR, NRP1, NRP2, NSFL1C, NT5E, NTF3, NTRK2, NTRK3, NUDT16, OBP2B, OGFR, OLR1, OMD, OMG, OXCT1, OXT, P4HB, PADI4, PARK7, PCBD1, PCDH17, PCDH9, PCOLCE, PCSK7, PCSK9, PDCD1LG2, PDCD5, PDE5A, PDGFA, PDGFB, PDGFRA, PDGFRB, PEAR1, PEBP1, PGLYRP1, PI3, PIGR, PKLR, PLA2G2A, PLA2G7, PLAT, PLAU, PLAUR, PLPBP, PLXDC2, PLXNB2, PNLIP, PNLIPRP1, PNLIPRP2, POMC, POSTN, PPME1, PPY, PRCP, PRG2, PRG3, PRKAR1A, PRL, PROC, PROS1, PRSS2, PRSS22, PRSS27, PRSS8, PRTG, PRTN3, PSPN, PTGDS, PTGR1, PTH, PTRHD1, PYY, PZP, QDPR, QPCT, QSOX1, RARRES2, RBP2, RBP5, REG1A, REG3A, REG3G, REG4, RELT, REN, RET, RETN, RGMA, RGMB, RIDA, RILP, RNASE3, RNASE4, ROBO1, ROBO2, ROR1, RRM2B, RSPO1, RSPO3, RTN4R, RWDD1, S100A12, S100A13, S100A14, SAA4, SCARF1, SCARF2, SCG3, SCGB3A1, SCGN, SCLY, SCPEP1, SELE, SELL, SELP, SEMA7A, SERPINA11, SERPINA12, SERPINA3, SERPINA4, SERPINA5, SERPINA7, SERPINB8, SERPINB9, SERPIND1, SERPINE1, SERPINF1, SERPINF2, SERPING1, SEZ6L, SFRP1, SFRP4, SFTPD, SGSH, SH2D1A, SH3GLB2, SHBG, SHMT1, SIAE, SIGLEC5, SIGLEC6, SIGLEC7, SIGLEC9, SIRPA, SLAMF7, SLITRK1, SLITRK2, SLITRK6, SMOC2, SMPD1, SMPDL3A, SOD3, SORD, SOST, SPARCL1, SPINK2, SPINK5, SPINK6, SPON1, SPON2, SPP1, STC1, STX4, SWAP70, TCL1A, TCN1, TCN2, TEK, TFF2, TFF3, TFPI, TFPI2, TFRC, TGFBI, TGFBR3, TGM2, THBS2, THBS4, THPO, THY1, TIE1, TIMD4, TIMP1, TIMP3, TIMP4, TINAGL1, TLR3, TMPRSS15, TNC, TNFRSF11B, TNFRSF17, TNFRSF1A, TNFRSF1B, TNFRSF21, TNFSF12, TNFSF13B, TNFSF8, TNR, TNXB, TP53I3, TPP1, TPSAB1, TREM2, TREML2, TSHB, TXNDC15, TXNDC5, TXNRD1, TYMP, UBAC1, USP8, VASN, VCAM1, VEGFA, VEGFD, VIT, VNN2, VSIG4, VSTM1, VWA1, VWC2, VWF, WARS1, WFDC2, WFIKKN1, WFIKKN2, WIF1, XCL1, ZBP1, ZNF75D
Column: 41467_2025_56935_MOESM5_ESM.xlsx-mutual_best_hits_ANML-olink_id

Genes (736): A1BG, ABO, ACAA1, ACE, ACHE, ACOT13, ACP5, ACP6, ACY1, ADA2, ADAM23, ADAMTS13, ADAMTSL2, ADGRD1, ADGRE5, ADGRG1, ADH4, ADIPOQ, AFM, AGER, AGR3, AGRP, AHSG, ALCAM, ALDH1A1, ALDH3A1, ALPP, AMIGO2, AMY2A, ANG, ANGPT1, ANGPT2, ANGPTL1, ANGPTL3, ANXA2, AOC3, APBB1IP, APCS, APEX1, APLP1, APOA4, APOC1, APOD, APOE, APOF, APOL1, APOM, ARSA, ART3, ASAH2, ASGR1, ASPN, ATXN3, B2M, B4GALT1, BAG6, BCAM, BCHE, BLVRB, BMPER, BOC, BPIFA2, BPIFB1, BST1, BTD, BTN3A2, C1QTNF5, C1R, C1RL, C1orf56, C2, C3, C7, C9, CA1, CA13, CA3, CA6, CACYBP, CALCB, CAPS, CAT, CBLIF, CBLN4, CCDC80, CCL11, CCL13, CCL14, CCL15, CCL16, CCL17, CCL18, CCL19, CCL2, CCL21, CCL22, CCL23, CCL28, CCL5, CCL8, CCN5, CD109, CD14, CD163, CD177, CD209, CD248, CD28, CD300A, CD300LG, CD33, CD46, CD48, CD55, CD59, CD5L, CD7, CD72, CD84, CD86, CD8A, CD93, CDCP1, CDH17, CDH5, CDNF, CDON, CEACAM8, CELA2A, CES1, CFB, CFD, CFH, CFHR2, CFHR4, CFHR5, CFP, CGA, CHAD, CHGA, CHGB, CHI3L1, CHIT1, CHL1, CHMP6, CHRDL1, CHRDL2, CLEC11A, CLEC3B, CLEC4C, CLMP, CLPS, CLSTN2, CLUL1, CNDP1, CNP, CNTN1, CNTN2, CNTN3, CNTN4, CNTN5, CNTNAP2, COL15A1, COL18A1, COL1A1, COL2A1, COL3A1, COL6A3, COL9A1, COMP, CPA4, CPB1, CPB2, CPE, CPM, CPOX, CPQ, CPXM1, CR1, CR2, CREG1, CRHBP, CRIPTO, CRISP2, CRKL, CRNN, CRTAC1, CRTAM, CRYBB1, CSF1R, CSF2RA, CSF2RB, CST1, CST3, CST5, CST6, CST7, CSTB, CTHRC1, CTRB1, CTSB, CTSC, CTSD, CTSE, CTSF, CTSH, CTSO, CTSS, CTSV, CTSZ, CXCL1, CXCL10, CXCL11, CXCL12, CXCL13, CXCL16, CXCL3, CXCL6, CXCL9, CYB5R2, DBI, DCTPP1, DCXR, DDC, DDR1, DECR1, DKK1, DKK3, DKK4, DLK1, DNER, DNPH1, DPEP1, DPEP2, DPP6, DPT, DPY30, DSG2, DTYMK, ECHS1, ECM1, EDAR, EDDM3B, EDIL3, EFEMP1, EFNA1, EGFLAM, EGFR, EIF4G1, ENO1, ENO2, ENO3, ENPP2, ENPP5, ENPP7, ENTPD5, EPHA1, EPHA2, EPHA4, EPHB4, EPHB6, EPO, EPS8L2, ERBB3, ERMAP, ERN1, ESAM, ESM1, F10, F11, F13B, F7, F9, FABP1, FABP4, FAM20A, FAM3B, FAM3D, FAP, FAS, FASLG, FCER2, FCN1, FCN2, FCRL1, FCRL3, FCRLB, FETUB, FGA, FGF19, FGF23, FGFBP1, FGFBP3, FGL1, FIS1, FLRT2, FLT1, FLT4, FN1, FOLR2, FRZB, FSTL1, FSTL3, FUCA1, FUT8, GAL, GAPDH, GAS6, GBP1, GCG, GCHFR, GDF15, GDF2, GFRA2, GFRAL, GGH, GGT5, GH1, GHR, GHRL, GIP, GIPC2, GLO1, GM2A, GNLY, GOLM2, GP1BA, GP5, GP6, GPC5, GPD1, GPI, GPNMB, GPR37, GRAP2, GRHPR, GRN, GRPEL1, GSN, GSR, GSTA1, GUSB, GZMA, GZMB, HAVCR1, HAVCR2, HBEGF, HBZ, HCLS1, HGF, HGFAC, HJV, HMBS, HMOX1, HPGDS, HRG, HS6ST1, HSD11B1, HSDL2, HSPA1A, HSPB1, HSPB6, HTRA2, HYAL1, ICAM4, ICAM5, IDS, IDUA, IFNAR1, IFNLR1, IGDCC4, IGF1R, IGF2R, IGFBP1, IGFBP2, IGFBP3, IGFBP6, IGFBP7, IGSF3, IL12B, IL13RA1, IL16, IL17RA, IL18BP, IL18R1, IL1R1, IL1R2, IL1RAP, IL1RN, IL22, IL33R, IL36R, IL3RA, IL5RA, IL6, IL6R, IL6ST, INHBB, INHBC, INSL5, ISLR2, ITGA11, ITGAV, ITIH3, ITIH4, ITPA, KDR, KIR2DL3, KIRREL2, KIT, KITLG, KLK10, KLK11, KLK13, KLK14, KLK3, KLK7, KLK8, KLKB1, KRT5, L1CAM, LAG3, LBP, LCN2, LDLR, LECT2, LEFTY2, LEP, LEPR, LGALS3, LGALS3BP, LGMN, LIFR, LILRA2, LILRA3, LILRA5, LILRA6, LILRB1, LILRB2, LILRB5, LPO, LRIG1, LRP11, LRPAP1, LSP1, LTA, LTA4H, LY75, LY9, LYPD3, LYVE1, MAN1A2, MAN2B2, MANF, MANSC1, MANSC4, MASP1, MATN2, MATN3, MBL2, MCAM, MDGA1, MDH1, MEP1A, MET, METAP2, MFAP4, MFGE8, MGMT, MIA, MLN, MMP1, MMP10, MMP12, MMP7, MMP9, MNDA, MOG, MPI, MPIG6B, MPO, MRC1, MSMB, MSR1, MST1, MSTN, MXRA8, MYBPC1, MYL3, MYOC, MZB1, NAAA, NAGK, NAGPA, NCAM1, NCAM2, NCAN, NCR1, NELL1, NFASC, NID1, NOTCH1, NOTCH2, NOTCH3, NPPB, NPTX1, NPTXR, NRP1, NRP2, NT5C, NT5E, NTF3, NTRK2, NTRK3, NUDT16, OBP2B, OGFR, OLR1, OMD, OMG, OXCT1, OXT, P4HB, PADI4, PAM, PARK7, PCBD1, PCDH17, PCDH9, PCOLCE, PCSK9, PDCD1LG2, PDCD5, PDE5A, PDGFA, PDGFB, PDGFRA, PDGFRB, PEAR1, PEBP1, PGLYRP1, PI3, PIGR, PKLR, PLA2G2A, PLA2G7, PLAT, PLAU, PLAUR, PLG, PLPBP, PLXNB2, PNLIP, PNLIPRP1, PNLIPRP2, POMC, POSTN, PPME1, PPY, PRCP, PRG2, PRG3, PRKAR1A, PRL, PROC, PROS1, PRSS2, PRSS22, PRSS27, PRSS8, PRTG, PRTN3, PSPN, PTGDS, PTGR1, PTH, PTPN6, PTPRS, PTRHD1, PYY, PZP, QDPR, QPCT, QSOX1, RARRES2, RBP2, RBP5, REG1A, REG3A, REG3G, REG4, RELT, REN, RET, RETN, RGMA, RGMB, RIDA, RILP, RNASE3, RNASE4, RNASET2, ROBO1, ROBO2, ROR1, RSPO1, RSPO3, RTN4R, RWDD1, S100A12, S100A14, SAA4, SCARF1, SCARF2, SCG3, SCGB3A1, SCGN, SCLY, SCPEP1, SELE, SELL, SELP, SEMA7A, SERPINA11, SERPINA12, SERPINA3, SERPINA4, SERPINA5, SERPINA7, SERPINB8, SERPINB9, SERPIND1, SERPINE1, SERPINF1, SERPINF2, SERPING1, SEZ6L, SFRP1, SFRP4, SFTPD, SGSH, SH2D1A, SH3GLB2, SHBG, SHMT1, SIAE, SIGLEC1, SIGLEC5, SIGLEC6, SIGLEC7, SIGLEC9, SIRPA, SLAMF7, SLITRK1, SLITRK2, SLITRK6, SMOC2, SMPD1, SMPDL3A, SOD3, SORD, SOST, SPARCL1, SPINK2, SPINK5, SPINK6, SPON1, SPON2, SPP1, STC1, STX4, SWAP70, TBCB, TCL1A, TCN1, TCN2, TEK, TFF2, TFF3, TFPI, TFPI2, TFRC, TGFB1, TGFBI, TGFBR3, TGM2, THBS2, THBS4, THOP1, THPO, THY1, TIE1, TIMD4, TIMP1, TIMP3, TIMP4, TINAGL1, TLR3, TNC, TNFRSF11B, TNFRSF17, TNFRSF1A, TNFRSF1B, TNFRSF21, TNFSF12, TNFSF13B, TNR, TNXB, TP53I3, TPP1, TPSAB1, TREM2, TREML2, TSHB, TXNDC15, TXNDC5, TXNRD1, VASN, VCAM1, VEGFA, VEGFD, VIT, VNN2, VSIG4, VSIR, VSTM1, VWA1, VWC2, VWF, WARS1, WFDC2, WFIKKN1, WFIKKN2, WIF1, XCL1, ZBP1
Column: 41467_2025_56935_MOESM5_ESM.xlsx-mutual_best_hits_non_ANML-olink_id

Paper: PMC11845630 (part 1 of 2)
